Paper: PMC10914684
Source: Rummagene, which extracts columns of genes from supplementary tables. Genes are given as human symbols even where the study used another organism, and not in the table's order.

Column: 41419_2024_6571_MOESM5_ESM.xlsx-toxicity_signatue-IFNG
Genes (9): EOMES CCL5 TMF1 LAMP1 GZMM GZMA IRF8 PRF1 XCL1

Column: 41419_2024_6571_MOESM5_ESM.xlsx-proliferation_signature-CD69
Genes (5): IL21R MTOR MKI67 KLF12 IL15RA

Column: 41419_2024_6571_MOESM5_ESM.xlsx-cell_death_signature-NUPR1
Genes (72): IL6ST DAD1 APPL1 ATP2A3 SFRP1 VDAC2 DNM1L PTPA HSPA9 MDK ARF4 TNFSF10 YWHAG NES SOCS2 CAPN2 APP DYNLT1 LMNA IFI27 FHL2 RTN4 HSPB6 NKX3-2 BCAP29 BCAP31 DNAJB6 FGFR1 MYDGF HAND2 CLU HIPK2 LGALS12 HIGD1A CST3 ALKBH7 PIGT ITM2C PTTG1IP NFE2L2 NBN CTSL MAGED1 PRKCQ FOXP1 TP53BP2 KANK2 GRINA PPP2R1A MAPK3 NDUFS1 HEBP2 SLK TIMP3 DYNLL1 LRPAP1 KDELR1 PDE1A CD34 PDE3A GJA1 KIT UFL1 GSN SLC25A4 NLRP1 F2R IFT57 NCKAP1 VPS35 FAM162A PLAGL1
